Paper: PMC5666322
Gene lists read by software from the paper's tables and supplementary files (Rummagene). Names were converted to human gene symbols, whatever the organism studied; row order is not kept.

Column: onc2017210x2.xlsx-Supplementary_Table_1-Unnamed_4
Caption: Click here for additional data file
Genes (36): HIPK4, CHRM2, DRC4, ADAMTS9, NKX6-1, CIITA, EDEM2, UNC80, SEZ6, NRAP, TNRC18, SCN10A, DOLPP1, BGN, TRPM6, HCN1, AEBP1, ADAMTS13, FABP4, MGAT4A, MMP14, GNB1, RCBTB2, BRDT, TMEM203, CARMIL1, LAMA2, RNF213, KMT2C, STAM2, RREB1, PPEF2, GRM1, TONSL, CHTF18, CROCC
